Gene lists read by software from the paper's tables and supplementary files (Rummagene). Names were converted to human gene symbols, whatever the organism studied; row order is not kept.

Genes (17): AR, CBLC, CDKN2A, COL1A1, COX6C, EBF1, FCGR2B, FOXA1, GATA1, HMGA2, MYH11, PBX1, PPARG, RAC1, TPM3, TPR, ZNF384
Column: bty750.nxml--Selected_gene
Caption: cross-check each selected gene for evidence of driver function. The results are shown in **Table 1**  Genes that were selected from breast cancer gene expression data and are annotated in the COSMIC dataset to have somatic mutations associated with tumoursFOXA1ARPBX1COX6CPPARGEBF1TPM3HMGA2COL1A1CBLCGATA1FCGR2BMYH11CDKN2ARAC1TPRZNF384

Paper: PMC6449749
